Gene lists read by software from the paper's tables and supplementary files (Rummagene). Names were converted to human gene symbols, whatever the organism studied; row order is not kept.

Genes (23): FGF2, APCS, VCAN, APOA1, PRDX2, APOE, CRYAA, LAMB1, FGG, C1QA, A2M, C3, SDC2, LAMC1, FGA, TGM2, ELN, MMP2, SEBOX, FGB, FN1, CLU, TGFB1
Column: mv-v24-801.nxml--Gene_symbol
Caption: top hub nodes included FN1 (755 interactions), CLU (90 interactions), and APOA1 (88 interactions; **Table 1**)  Top hub nodes with more than 20 known interactions with other genes in the constructed network of PEX syndrome associated genesFN1CLUAPOA1SEBOXTGM2APOETGFB1PRDX2A2MC3FGBVCANSDC2FGAFGF2MMP2LAMC1LAMB1C1QACRYAAAPCSFGGELN

Paper: PMC6334984
